Paper: PMC5097849
Source: Rummagene, which extracts columns of genes from supplementary tables. Genes are given as human symbols even where the study used another organism, and not in the table's order.

Column: 12864_2016_3157_MOESM5_ESM.xls-target_gene-The_same_taret_genes
Genes (2219): SKIC3, FMNL2, BNC1, ZNF706, STRADA, A1CF, LRP12, HLF, IGDCC4, MAPK9, ULK2, C1QTNF8, SEC11A, ARHGEF33, PRDM10, SLC39A12, ARHGAP32, NET1, GRK6, PEX5L, PMM2, TOR1A, SEC24D, FABP5, USP34, HS2ST1, NCOA7, AMPH, GAS7, USP35, IQCE, DCP1A, DEK, GALNT17, SMIM12, POMGNT1, DAB2, CUL1, COMTD1, ANO10, SLC5A3, WDR37, FBXO33, GLUD1, ITK, ARSA, EFNB1, RANBP3L, GATM, PPP2R5A, VCF1, NBEA, PTPRF, NKX1-2, SLC24A4, FECH, SPSB1, PACSIN2, EAF1, RRP15, TUBA4A, CERS6, SMOC1, ETFRF1, CPED1, TCF12, BACH2, SGCZ, ZNF148, YOD1, CHRDL1, TBC1D9B, CEP250, PREX1, ADCY1, KIF16B, NAA25, STARD8, CHP1, MDFIC, AAMP, AGPAT3, LCOR, SLC40A1, LGMN, FRMD5, AKT3, TAAR1, METAP1, TERF1, LATS1, NOVA1, CAPSL, DENND5A, GALNT1, ABL2, GRAMD2B, KL, TYMS, FANCM, TMF1, USP20, DGKD, CELF1, DHRS11, PRIMPOL, TRAM2, PCBD1, LIMK2, LRRC4C, SLC13A5, TJAP1, KTN1, PLCL2, DPM2, SCN4A, B3GAT2, SUZ12, GPR132, MOCOS, PAFAH1B1, KCNK13, DAPK2, PIGM, CAV2, GLP2R, UNC119B, TET1, MAP4K4, ELOVL6, CERS1, RAG2, STK10, ATG14, ARID5A, ATOSA, PPP1R3B, ZBTB5, NUDC, SAMD8, DCLRE1C, ASB1, CUEDC2, CYP46A1, STX17, SH2D4A, TANC2, GTPBP1, CLSTN2, ANKRD49, ALMS1, GOLGA7, SAXO2, USP3, SS18L1, CBX3, MAPDA, LRP6, CSF3R, UBL3, NSD1, LTO1, FAM13A, ANKS1A, TRAPPC9, SDF2, SHLD2, CLDN20, ZNRF3, MEF2C, AFF2, GLIPR1, PNRC1, TCFL5, ARL15, DENND2B, MTUS1, CADM2, ETNK2, SLC1A1, CCNF, LRIG2, KCNAB2, UHRF2, SYCP2, SLC9D1, FAM184A, SNX2, FAM110D, SAMD9L, GMNC, TRIP11, STMN1, CHD2, STRN, NEDD1, CDK6, FADS2, IMMT, CIB3, ABHD13, ATP6V0E2, YWHAB, TP53INP2, IRAK2, SWI5, CLCN3, FGFR3, SLC2A12, AEN, CLIC2, CASKIN1, RAB1A, DIP2C, PCOLCE2, PDIA5, FBXW8, SYNE1, EDN2, TXNRD2, EDN1, DDX5, ZAR1, SLC45A4, BCS1L, ZBTB47, PTPRQ, SHC4, FZD3, C2CD2, AGAP1, EPB41L5, PLEKHA7, MAPRE2, ELOVL1, BRF1, ATMIN, APOLD1, ZNF462, ZPBP, LRRC58, PTPN4, ARIH2, STC2, TMCC1, BEND4, TBC1D13, ASPH, FLVCR2, CD80, FLNB, SLBP, WDTC1, PGAP6, ITM2C, OCRL, FEN1, FIGN, SERBP1, ATG13, AFTPH, VGLL4, NAPB, SP2, MRC2, PPFIBP1, MICAL2, SLC44A1, GBGT1, STX19, SLC25A14, APCDD1, PLEKHG1, FNBP1L, IL17RD, ALG2, PANX1, CNR1, ACSL1, HMG20A, GABRD, PTPRT, SORBS2, HOPX, RAB11FIP2, NDFIP2, BACE2, CDHR2, OSBPL11, PPIF, KBTBD12, KIN, ADNP, BLVRA, FURIN, ZC3H7B, CCDC3, GPX8, CLCN7, CORO1C, MAML1, TRAK1, FIBIN, ARFIP1, PLXNC1, PTPRR, TIMM8A, SYNDIG1, PPP1R13B, GTF2E1, FAM110C, EIF4G2, KIF26B, METTL16, LDHB, LIMD2, NT5M, EPHA8, RNF185, API5, NNT, GLCE, SPATA13, ADAMTS19, ZNF512B, EDEM3, CAMK2G, SHISAL1, ACYP2, KIT, ECPAS, ANP32E, HYCC1, RAB21, TRA2A, AQP9, NELL1, SNED1, SLC26A7, SCAMP5, ANXA2, GALNT6, H2AZ1, MOB3B, PEX1, FCHSD1, RPS12, NME5, EPHA6, STAC, MGAT4C, PCSK6, PIK3R2, CDCA2, VEZT, PDSS2, LDLRAP1, CDC16, WASF2, ANKRD46, FAM76A, LRRN1, GYPC, BZW2, IGDCC3, FZD5, HSPH1, SLC4A4, PRKAA1, TMEM229B, PECR, ALDH3B1, B3GNT9, NTPCR, ACP3, ARID4B, SERINC5, VIP, PHIP, ISOC1, NCEH1, FOXP2, SRPRA, TAS1R3, PLPPR4, RNF8, MSI2, IL17C, PIBF1, ASH1L, PLPP3, SOCS4, CCDC83, KRT20, SH2D4B, TIMM17A, ARID3A, SURF4, GLI2, DUSP22, CUL3, RAB39B, NPNT, ACOX1, DMD, CA7, COL4A6, LUZP1, MMADHC, SMARCD1, GSG1, DLGAP2, CACNB2, KCNJ8, SLC24A3, SPSB3, MYO3B, CD48, CLDN2, MAPK8, SALL1, TAPBPL, CCDC28A, SLC12A5, PRICKLE1, FAM114A1, CDH18, CTCF, CBX2, TMED5, PRICKLE2, WDR6, GPR137B, PCDH7, DBX1, SKP2, PITPNB, INSC, CHD5, DND1, NCOR2, ATF1, D2HGDH, YWHAQ, ANKFY1, GPAT4, THOC2, CCDC78, KLF13, EIF2AK3, MICU3, STK40, NR2C2, AZIN1, EPM2A, FEZF2, NDST2, GNPDA2, GSAP, ENPEP, RASA1, SLC35E1, PPP1R21, RCC2, SETBP1, COPS2, VAT1, ZDHHC8, NMUR1, PHF19, STK4, PCDH10, OSBPL5, ANKIB1, NWD2, GOLM1, ARRDC3, DNM3, EVPL, CD151, KIF3B, POLR3B, TBC1D20, ARHGEF38, CASK, HIGD1A, AKAP11, XAF1, ERP29, DENND6A, CHRNA7, CHL1, CKAP5, ADGRD1, PROX1, RIPPLY3, EEA1, SDHB, KPNA1, PRTG, TBPL1, FAM161B, CBX8, UTRN, MAP9, RSPO4, OPA1, FBXW11, FBXO41, ABCG1, MGAT4A, FKTN, ACSL3, GABRA1, MAEA, NUTF2, HACD2, PGP, CNIH4, KNL1, DOT1L, GTF2A1, MORN5, MCF2L, SLC38A7, ST13, PLXND1, RNF144B, NDUFA10, ERCC4, TAFA1, UBE2H, CTNNBIP1, PITPNC1, RGS12, HOXD13, PSAT1, AXIN1, GNAT1, ING3, GREB1L, IMPA1, CLCN6, PPP6C, SNX16, DPH2, DNAJB5, ADGRA2, TMX4, GPR137C, CPNE3, MMP13, RSPO3, B3GNT5, PLCB2, RPS6KC1, NECAB2, APBB2, MIER3, MCUR1, MMD, KIAA0040, SLC25A22, RINT1, ARHGEF4, SNRK, DDX3X, NPPC, NLK, STON2, SEMA3G, CYTH1, CP, RAMP1, BCL2L1, MAP3K4, DLX3, SLC37A4, DSG4, ANKDD1A, SATB1, ATF6, NUCLEOLIN, IGSF3, FBXL17, HTT, CNOT6L, MFAP3L, MKX, BAZ2B, ORC5, RAI14, PKNOX1, RBM24, TGFB2, PRKCB, PRKG1, GABRG1, CD109, ADPGK, KCNJ12, TRIO, RLIM, KRIT1, AP2B1, DGKQ, SPNS2, GJA5, MRPL53, TMPRSS11E, BTBD7, CTNNA3, DUT, TMCC2, SEC22B, UBE3A, RFNG, TOLLIP, TOX, CENPL, SULF2, CHMP6, CCT6A, ZNRF2, FEM1C, AOAH, MPPE1, SLC16A12, RRP1B, MMAB, SACM1L, COL6A2, LFNG, SIAH2, HELZ2, EPB41L3, EDIL3, NGF, BAZ1A, TMOD2, PRKD1, ALDH1A3, MTDH, SFRP4, VLDLR, PTBP2, PUM3, SUCLA2, MRS2, TNFAIP3, DOCK8, BRCC3, SLC35F1, ADRA1D, MTX3, B3GALT5, CD164, PSTPIP2, LACTB2, MARF1, PPTC7, DMBX1, TECRL, ADGRA3, SRSF6, ETV6, INF2, TAFA2, SUPT6H, PANX2, MXRA5, EEF2K, EPS15L1, LOXL3, CTSA, RAPH1, TLK1, TBC1D15, GOLGA1, PPM1F, HECTD1, TLCD4, APOO, RNASET2, DNAJC5B, GNAS, CDCA7L, ABHD5, FBXL4, ZNF451, PALLD, BRWD1, KMT5B, ARHGAP44, SLC6A1, PAQR3, GGA1, RNF2, DCUN1D3, SLC8A3, BFSP2, PTP4A1, RAP1B, KAZALD1, F13A1, TMEM174, GSTZ1, TNS1, CLOCK, ASPNAT, NDUFAF4, ZBTB40, BCAT1, CREB3, SLC45A3, SYTL3, ARHGAP28, CDHR3, SAR1A, BACH1, C2CD3, CTSO, CSMD1, NKX2-5, NFS1, ZNF608, TMEM115, GRIK3, DUSP8, ZC2HC1C, ANKRD29, RNF10, ADARB2, HPCAL1, DTL, AKAP1, ZMYND12, LRRTM2, WDR48, CDC14B, RGS11, TTLL1, TIMP3, SYNPO, KYNU, NRG3, NRBP2, DGKH, KLHL2, CNOT9, PEX14, EDNRB, RNF186, CBR4, FXR1, DNAJC16, AGPAT1, MFNG, KIDINS220, CCNYL1, MVB12A, ADAMTS8, MAU2, CCR10, SLC39A6, ATP7B, SYK, ATP11C, VENTX, SRSF4, GPATCH8, RBBP5, ZNF639, FAN1, NPAS3, FIBCD1, TPK1, GALNT7, SAMD10, CRYL1, TSPAN4, ZFAND6, DUSP7, SMG7, KIRREL1, ATG2B, ZCCHC8, MAP3K19, SLC4A10, C2CD4C, UBXN2B, TTC28, IDE, PDCD7, PATZ1, CLSTN1, GPC5, EXPH5, KLHL5, TOR1AIP2, KIF6, CHD9, SLC18A2, RIMS3, DMC1, BROX, KPNA2, TRADD, PDGFB, PPP3CA, PPM1L, CCNG1, RBM43, RPS6KA2, KLHDC7A, KLB, QPCT, ABCC9, RHOBTB1, GRK5, KCNQ1, MARVELD1, LSM4, XKR7, MELTF, CEMIP, GPATCH2, BRMS1L, TMSB4X, ZBTB10, RHOF, MED17, PPIL2, TMEM47, ADGRG2, CBL, TGFBR2, MAP2K3, NETO2, RASL10B, HVCN1, BORA, CFAP263, TGDS, PMS2, NAA30, AP1M1, RBPMS, BANF1, CUL4B, LCT, CEP128, ZDHHC21, BCL2L13, SYT14, CEP43, SPOP, GPR180, FGFR1OP2, ST18, COL25A1, AMIGO3, MCFD2, RABGAP1L, ACADSB, AADACL2, SLA2, SORBS1, HAGHL, DPYSL2, IFNGR1, CH25H, FKBP6, TUSC2, TMEM234, ARB2A, MLYCD, STOX2, ACOT9, SOX6, CAPN6, ZDHHC17, CDS2, TNFRSF1B, OTUD7B, SRGAP1, KCTD6, ZNF280D, APCDD1L, ARHGAP12, PPP2R5E, FAM151B, RPP14, ARL13B, SCAF4, MTHFD1L, EPB41L4B, PPP1R3A, CDKL1, RALB, RMND5A, SCN5A, IGF2BP3, OGN, WASL, PRELID3A, CDC42, POC1B, CLDN12, GCNT4, KCNB1, MBNL3, PAK1IP1, DSC2, SERPING1, ASCC3, MLLT1, RNPEPL1, FZD7, CHAC1, NCKAP1L, SNRPD3, POLR3G, PLXNA2, KCNJ16, STAM2, VSTM2A, CNTNAP2, TACC1, FBN2, TMPRSS2, CEP135, PDZD8, PEX13, NF1, ZSWIM7, FOXK1, PDIK1L, AVL9, USP24, HMGA1, MAP3K1, ACAP2, CC2D2A, MMP16, ARFGAP1, CCDC73, CREB1, AQR, E2F7, FBXO40, EYA3, ZNHIT6, B3GNT7, PPP1R17, MIER2, TBL3, ENOPH1, LANCL1, NAV2, GDAP1L1, TOMM20, PLEKHB2, GNPNAT1, RILP, RASSF5, CRMP1, DDX47, ABCC4, CLCN4, ALOXE3, ZHX3, CREG1, STBD1, RSBN1, CCDC149, IGSF5, ELF5, RB1, CXCL14, ARHGEF10, LNP1, SLITRK6, RGS14, PDLIM5, DHX15, TGFBR1, RUNX3, PTAR1, DPT, SLC22A3, MBNL2, SRRM3, GPR55, ZZEF1, KPNA4, CTBP1, CCNY, CREB3L2, BIRC7, RGS5, SNTG1, BTRC, SPOCK1, DYNC2LI1, RUFY3, RPAP2, ZDHHC3, ERI3, EIF4A2, GFAP, ABCA5, SLC6A7, RTF1, ACAD10, KIAA1549, PLEKHA3, COL5A2, RNGTT, ARL5B, ABHD2, ITGA2, KLF7, CPEB1, NOD1, NUFIP2, HINFP, TMEM181, MRTFB, TTLL2, NSD2, PRDM5, TOM1L2, UBR5, RUBCN, DHX58, SH3BP2, PKN2, GPR26, TRAPPC8, CALHM5, DIO2, EIF6, ZBTB42, CHPT1, CRTC1, ZMAT3, MUC4, MPP1, LIPA, TMEM121B, THSD4, ORAI2, LRATD2, MGAT5, MYLIP, PDXK, FAT1, ITGB4, ST6GALNAC3, POLK, USP46, COL14A1, KIAA0319, ANKRD44, ZPLD1, GTF3C6, LGR4, AKAP6, ECEL1, NRARP, HPS5, GDAP2, LIMS2, MPDZ, HPS3, NR3C2, LIF, ABAT, ADGRD2, ASAP3, RELL1, BZW1, FEZ2, TMT1A, WASHC4, ABCC1, KIF24, LZTS1, CD276, DUSP26, ZFX, WDR35, MKRN2, AP1G1, PCDHGA2, SLC1A2, GRIN3B, DACT2, COPE, MFAP3, MFN2, TSEN2, AUTS2, RALGPS1, KMT2E, FGF1, THY1, FEM1B, MFSD11, RRP7A, ATRN, FAR2, MCM9, KIAA1217, ARSJ, ARHGAP45, SPSB4, PIK3CD, STS, RAB4A, SAXO6, NOS2, MSL3, ACTR3B, ITPRIPL2, EPC1, PLAAT1, POMK, CNKSR2, ST3GAL4, CCNG2, GLCCI1, MCU, AGTRAP, PPM1A, SUDS3, FSTL3, DIPK1B, TBC1D22B, HPRT1, PPM1H, ATPAF1, ARIH1, JAKMIP2, DYTN, DSEL, SLC22A23, MXI1, MGRN1, ACAP3, RBPMS2, ABLIM2, DIABLO, ATP11A, PIGA, BCL11B, CHMP2B, SERTAD2, SHISA3, ABCG5, COL1A2, MSC, PFKFB2, BNIP2, ERCC6, ARHGAP19, PPP3R1, GRM8, NFASC, SNX19, PBX4, PCDH18, MIEF1, CCDC42, LGI2, MPHOSPH8, FAM163A, CPM, PTMS, RBM33, CIRBP, MBTPS2, TENT4B, CREBL2, ADAMTS15, MAB21L3, SYN3, ABCC5, HEG1, GEN1, ATOH8, REEP2, MLF1, CRNKL1, GALNT2, AGRN, PDE8B, LCLAT1, FMR1, PRDX4, ZNF609, BRPF3, ETNK1, SLC36A1, EME1, ALCAM, RC3H2, MAST3, DPY19L4, LRIG1, MSRB3, CCNJ, GLUL, IRF2BP2, ATP6V1A, FBN3, SLC39A10, LRATD1, DDO, DIPK1A, BICD2, CFLAR, PTPRO, RASSF2, B4GALT1, MCM4, FUNDC1, OTOP3, FAM78B, FAM20B, TEX9, RAB9A, SIM2, MDH2, HTR1F, KLHL25, LMTK2, STC1, RTN4RL1, TMEM33, TNC, SCN2A, EMILIN2, IFT43, GATAD2A, CDC34, ARFGEF3, CCNI, AFF4, LRCH3, GBF1, BCL10, TSPAN2, GPR78, SHPRH, PTGS1, AP3M1, COL23A1, TP53BP2, LRRC2, VPS37C, LIPC, PTPRD, FAM135B, CDCA4, USP9X, ZNF395, IGF2BP2, UBE3C, HDAC11, MAP3K20, TMEM198, DCXR, MAP3K13, PIK3C3, RALGAPA1, ABLIM3, VOPP1, SHF, CNTN4, MED1, PEMT, PLPPR5, BARD1, BTBD9, RNF169, ECD, THYN1, MAN2A1, MAML2, MYNN, NDST1, OVOL2, NAXD, MAP3K3, NDEL1, RBMS3, ZDHHC1, RGS9, GRID2IP, CCDC88A, STAT1, MMP23B, SDC2, GOLT1B, TIPE1, PTPRE, PLPP4, TBC1D5, MTFR2, FA2H, COBLL1, CEP350, LARP4, MAP6, KEL, CHD4, CDK8, BUB3, APPL2, PCGF3, ARMC8, NANS, NHLRC1, SLC17A8, ADD1, ZBTB25, RGS4, MGARP, PAICS, MYO1H, DCLK3, RPS6KA3, DCAF7, GORASP2, RHPN1, FAM131B, GINS2, CCSER1, MAP1A, CCDC93, DGKE, TDRD6, PHACTR1, CD55, RAB11FIP4, CAMTA1, SYT8, ZFYVE28, ACLY, NFE2L1, SLC25A15, ADPRHL1, LNX1, GNA14, TNFRSF21, ZNF292, TWF1, S1PR1, NCK2, FOXO3, PTPRB, FBXO11, PRKACB, SUSD6, SAP30L, PIP4K2A, TFDP2, CCDC137, PHTF2, TGM6, HIPK3, NUDT12, ABHD8, SGCD, PIPOX, OXR1, DCUN1D1, DHDDS, ETF1, SESTD1, FAM149B1, NAIF1, FAM120B, PAPOLG, CAMKK1, GAD2, ADAMTSL3, GPC6, TLE4, WFS1, KCTD17, KCNK5, GTF2H4, FKBP1B, MYO10, IL13RA1, PDGFRB, EPHA10, SLC10A7, FAM149A, PACSIN1, IGSF11, ARHGAP31, MNT, NLRC5, SLC71A1, NMRAL1, FAM234A, EVX2, RNF114, NALF2, ARHGEF12, SLC16A6, WIPF3, UGCG, NSMCE1, MSMO1, SLC25A10, TMEM101, POLA2, EXOC6B, RSF1, CDC123, PHACTR2, HNRNPR, CAPZA2, RAD9B, CUX2, PPP1R8, COL8A2, ADGRL4, GNB1, SUSD2, KLHL3, CDC42BPA, RASGEF1B, C1QTNF6, B4GALT2, ARID1A, GUCY1A2, ADGRL3, RDH10, GIMD1, RGS7BP, ARHGAP22, ZBED1, SNX4, CACNA2D1, SPTLC3, IRAK4, SLC48A1, RGMB, TNS3, TCF7L2, ADAMTSL1, ABCB9, MCL1, CCR7, TRABD2B, FEZ1, KIF13B, PPP1R9A, HECA, VHL, ADCY7, ACER2, DNAJC11, MYH10, PDE1C, MAPK10, SMPD3, PECAM1, MPZL3, HNRNPU, OGFRL1, RFX3, DENND11, TBXAS1, SEC62, IFITM1, ADAM8, JADE1, SCARB1, USP13, MYH9, ADAMTS14, RNF7, NSMF, GSPT1, RP2, BTG2, VAMP4, ZC3H6, POM121, ASAP1, RFX2, SLC44A3, TNPO1, TCERG1L, SETDB1, PLK1, CYP26B1, CEP85, PCDHGC5, FUBP1, CMTM4, ERRFI1, NAALADL2, DUSP5, MAN1A2, STK39, SELENOS, NMNAT2, YTHDF3, FRYL, BICDL1, CDC42SE2, TADA2B, PTER, MAGI2, NKIRAS2, PIK3AP1, RARB, CFL2, TSKU, KCNK9, HSD3B7, GMFB, MAMLD1, UBE4B, ARFIP2, DNMT3B, ARAP2, KCTD10, IMPA2, GINS3, BTG1, IP6K2, ASTN1, GDF10, SSR3, CASKIN2, RAB29, B3GALT1, CPEB2, NRIP3, TRAPPC3, RAB3B, ELF2, BNIP1, KBTBD8, EGF, ERC1, SLC7A4, FN1, VSX1, AKAP13, CLMP, AASDH, COL4A1, RAB33B, KCNB2, MIF4GD, CDC42EP4, OSBPL3, MAGT1, PGM1, GPR157, TSEN54, PAG1, KIF2B, AFG2A, PLEKHM3, PPP2R5D, SLC14A2, DDX49, PKD2, PRR14L, AARS2, EXOC6, ARSI, E2F5, GPD1, NTN4, SLC25A42, DOK6, RMDN3, QTMAN, BEST1, FBXO39, EAPP, WASF1, CLRN3, TMEM64, CDH23, ETV1, PPP1R16B, CERKL, GNAQ, HNMT, SEBOX, HSPD1, CAMK1D, ADAP1, B9D1, MXD1, PHC3, SLC30A5, TRPM7, SGSM1, AHCYL1, SLC15A4, CASR, TECPR2, MAP2, ALS2CL, EXD3, PLA2G15, ATP2B1, GUCY1A1, TMEM132D, FHL1, ITGBL1, SLC43A2, TMEM129, TTYH3, KAT2B, FAM107A, CYP2D6, DENND4C, FOXE3, NUP37, FKBP10, TRAF4, ZFPM2, PHYKPL, ZDBF2, SCD, PANK3, GALNT13, BID, ZER1, PCTP, FOXJ2, CORO2B, RAB11FIP5, FAM168B, FAM91A1, PROK2, TARS3, GNS, CDKL5, ARID2, GPR21, RHPN2, MAPK15, UBXN7, CD44, ARHGAP25, MEOX2, RHOG, STXBP5, ITGA11, WEE1, MCM6, PDPK1, PPHLN1, DNAJC8, YPEL1, SCUBE1, PPP4R3B, SSH2, TOMM70, FBXO28, LIG4, BTAF1, JMJD6, KCNJ6, IL17RA, CD82, GALNT16, AGGF1, PIK3R1, TSHZ3, FBXO30, SRD5A1, BSDC1, TMEM88, DVL3, CENPW, SCN9A, WEE2, CDYL2, PPP1R3D, EIF4ENIF1, FADD, SACK1F, ANGPTL6, CPLX2, ACSS1, PTAFR, CAPN1, TBCA, TIMP4, GJC2, KCNK1, KIF2A, PGM3, SLC6A14, DTX3L, ZNF516, GSTT1, JPH2, ELFN1, RAB22A, PIGV, GALNT15, ADGRG3, CD74, ZNG1A, VASH1, GPR6, PLEKHG7, ARNT2, CLTC, PGM5, RAB14, KIAA1191, DNAJC25, RNF166, RAPGEF2, SLC29A4, FREM1, GLRA2, FAM167A, RBBP7, NIP7, GLRX5, KCNS2, NRTN, ALKAL2, NRBP1, VDR, DPP10, KCTD18, MON2, NRAS, TTC39C, KMT2A, RGS6, MYCBP, CBX7, SEMA6A, SEMA7A, CYBRD1, GCNT1, CPS1, PARD6G, F2RL1, BTF3L4, WDR82, CAPN9, RAB10, SEMA3A, TBP, TEX2, MKNK1, CDKL2, KAT7, COL26A1, SALL4, CLIC5, KIAA0513, CDK19, KDELR2, PLEKHG4, DCAF4, NEMP2, GDPD5, CMPK2, CELSR1, ITPRIP, ELFN2, FLOT2, RGS9BP, GANC, PDCD10, TRIM67, MAPK1IP1L, POLE3, ARHGAP26, LRP2BP, POPDC3, PNPLA3, CYTH4, CGNL1, CIT, KLHL28, SH3D19, WWTR1, LDLRAD3, USH2A, SESN3, GDPD1, ATP2A2, FLNA, DOCK5, EYA4, AIFM1, HRH1, PI4K2B, TBCEL, MAP3K2, GRHL2, NR2E1, PACS1, HACD3, SHC3, ACVR1C, PLXNB2, TTLL11, AAK1, SYNGR3, MIS18A, SLC30A10, FARP2, SPEF2, PLCB4, SLC46A3, MEF2D, MEGF10, SLC25A36, PRSS23, MREG, SASH1, MINDY2, CYP1B1, CCNE2, ALPP, THAP12, HTRA1, USP32, ANAPC7, ZBTB41, FBXW5, HYCC2, OGFOD1, MUC6, PIKFYVE, GHRL, EIF4E, GMIP, ARCN1, DNAJC21, ATL2, EMP1, MAOA, GAD1, CHST14, TM4SF18, ADAMTS6, GALC, XPO5, EGLN3, F2R, ZMYND11, PDGFD, TXLNA, APOBEC2, GRPEL2, NSD3, PRKCA, EIF3F, TMEM43, LARP4B, UPF3A, LEF1, SLC30A1, LPCAT1, PKIB, ASXL3, RETREG3, TAOK3, APPBP2, MGAT2, CCDC85A, MYOZ3, EEIG2, PGRMC1, PHLPP1, CUEDC1, OPRM1, MAGI3, DDA1, ST3GAL2, TSC2, BCL11A, GRIA2, PPP4R2, KCNK10, INTS6, RPTOR, RXFP1, CCDC88C, FAM117B, PEX26, BIN1, SOX7, EFCAB7, IRF2, ADAM12, RNF6, PDK4, CCNT2, PGAP1, CERT1, MAPKBP1, SNAI2, HCLS1, MDGA2, VAT1L, GRIN2A, DTWD2, CEP83, NCOR1, G3BP2, MAPK6, UNKL, TBC1D8B, KLHL18, CPE, EXOC2, CSRP2, KIF5B, DTX4, PAN3, TAOK1, C1QL3, CRPPA, TFCP2L1, ZMAT4, PHF3, RCN2, EZR, MMP24, PARP8, LINGO2, RNF32, DPY19L3, KDM7A, BCL2L14, CCNI2, TTC9, POGZ, BMP6, VAMP1, KLHL24, SLC9B2, ARHGEF26, ANK3, SERPINB10, PDE3A, AIFM3, RCAN3, MLF2, XPR1, MYT1L, TIAM1, ABHD17B, ADRA1B, ANK2, BNIP3L, LEKR1, MIGA1, HIF1A, SENP7, JPT1, ATE1, GATC, PDP2, RO60, ARF4, ZC4H2, CA5B, PXYLP1, SOWAHC, HNRNPK, TTC7B, PHACTR3, DST, PDE8A, IPPK, SUPT7L, ZC3H14, AQP4, RFX7, ZDHHC15, COBL, JCAD, CACNA1C, TGOLN2, LY96, PM20D1, PLEKHO1, ANKRD33B, ANKRD1, SOWAHA, ALOX5AP, TUSC1, SLC7A14, ABI3, MB21D2, REST, TFB2M, ATRNL1, ACER3, ANO6, MFAP5, MIPOL1, GNPTAB, FBXW2, DDC, MANSC4, ELK4, VWA1, PDCD5, LSM11, ADORA3, EFR3B, AKIRIN2, CNOT12, ETV5, GFPT1, PPM1K, KLHL13, ACOT4, TOP3A, FLRT2, SNX30, HIVEP2, NXNL1, ELMO1, CAND1, FAM177A1, HHIP, BNIP3, IKBKB, PACS2, FCHO2, EBF2, ATP10D, PLRG1, AGBL1, MKNK2, BMP7, PITPNM2, CALCR, ABTB2, NUAK1, DMAC2L, TXNRD1, BICD1, PKP1, QSOX2, DAP, INO80, NEK8, HP1BP3, RABGAP1, RGS8, CTPS1, FAM110B, SF3B5, PLPBP, LRRC10, RAD54L, COL24A1, TLN2, CDK17, MED15, RFC1, AKTIP, PRDM16, RAB38, CSRNP3, F2RL3, MPP3, CEP55, OSBPL8, ETFBKMT, VCPIP1, NAA50, PRIM2, SCN8A, CEP170B, POFUT1, USP33, USP31, GORASP1, PTBP3, LRRC8A, GCNT7, CPAP, SLAIN2, ARHGAP39, MEGF11, NAA15, WDR27, SMCR8, PCDHB15, EMB, WDFY3, REEP3, L3MBTL3, MDGA1, SORCS2, PBX3, SMARCE1, LYSMD4, GLIPR2, SRSF1, LACTBL1, PIH1D2, STAG3, FBXO22, UNC119, NEB, NIPAL3, PDZD2, TRIM32, TTYH2, GTPBP6, HIVEP3, INPP4B, BCL7A, EIF5A2, BRWD3, ARHGEF3, OLAH, SLC37A1, KCNK2, DOCK9, AP3D1, GRIP2, EN1, C1QTNF1, LRIG3, OTUD7A, DNAJB4, ERLIN1, FAM78A, BBS12, FGD6, ANKRD54, TRAF2, G2E3, IER5, SPATA2L, INVS, SPICE1, PDK1, PDE6C, PDE10A, EMX2, ATCAY, SIKE1, LMF2, RGS10, GPD2, AOC3, LMF1, BACE1, CNOT1, ASB6, IL22RA2, STRN3, CAMK1G, GLB1L, ARFGEF1, NR6A1, CKLF, MEAK7, DR1, GNE, AMD1, VDAC1, SI, ARL14EPL, TPM3, GIN1, GPI, KYAT3, GPR17, TMPRSS6, TACR1, IL1R2, FAM234B, TMEM164, ZFYVE26, DDI2, COL2A1, NOL8, HTRA3, ELAVL2, SIK1, CD7, HIF1AN, FBXO9, COL17A1, HAS3, BTBD19, DAAM2, RAP1GAP2, ELAPOR2, ISCA1, ERBIN, TGFBRAP1

Column: 12864_2016_3157_MOESM10_ESM.xlsx-TF-miRNA-target-gga-let-7g
Genes (67): STK40, PRTG, LRIG2, RUFY3, DCUN1D3, TMED5, BTF3L4, EDN1, WDR37, OSBPL3, ACVR1C, LIN28B, SMARCAD1, PTPRD, LGR4, ULK2, FIGN, EIF4G2, E2F5, NOVA1, COL5A2, LRIG1, COL1A2, BTBD9, USP32, PIGA, DOT1L, CHD4, SNX16, AKAP6, USP38, COL24A1, ZNF516, BACH1, NKD1, AFF2, RDH10, GNPTAB, GOLGA7, MAP4K3, BZW1, MAP4K4, BZW2, YOD1, IGF2BP3, TGDS, DMD, LRIG3, MGAT4A, IGDCC3, UHRF2, NAA30, PBX3, UTRN, SLC6A1, AQP4, ANKRD46, BRWD3, CPEB1, COL3A1, FOXP2, MXD1, GOLT1B, IGDCC4, BCAT1, MAPK6, RICTOR

Column: 12864_2016_3157_MOESM10_ESM.xlsx-TF-miRNA-target-Unnamed_9
Genes (12): PIGA, MGAT4A, BTF3L4, PBX3, STK40, MXD1, PRTG, SNX16, EIF4G2, BTBD9, MAP4K4, BZW1

Column: 12864_2016_3157_MOESM10_ESM.xlsx-TF-miRNA-target-gga-mir-196-2
Genes (104): SRSF4, SH3RF3, NELL1, EAPP, ARL15, SLC24A4, BCL2L13, SIK1, NAALADL2, BNIP2, MIER3, CDYL2, ARHGEF3, PEX1, ECEL1, MAPK8, RTN4RL1, RAB39B, TARDBP, ELFN1, SHLD2, VIP, UHRF2, LDHB, CAV2, PAG1, NR4A2, RNGTT, ATL2, SHISA3, PI4K2B, TLE4, LCLAT1, REEP1, GAD1, TAFA1, CRMP1, IQSEC3, PRKACB, TGFB2, ABHD17B, SGMS2, ZFAND6, SEC61A2, DNAJA2, VAT1L, GLRA2, SALL1, GLCE, CAMTA1, PPTC7, CH25H, EFR3A, DENND2B, IVNS1ABP, KCMF1, ZFPM2, MAN2A1, SREK1, HS2ST1, ZNRF3, SLC6A11, LSM11, ATP2A2, SDHB, ETF1, C8orf34, GNAQ, BCL7A, RSF1, AGRN, RHOT1, EIF4A2, MYT1L, SACM1L, RAB11FIP2, SCAF4, ACLY, MCC, TCF7L2, PDE5A, ZPLD1, WASL, BMP7, PDGFB, MYH9, CDC16, TMED2, ANKRD44, TBPL1, MFN2, ZBTB10, AKIRIN2, LDLRAP1, GNB1, HIPK3, PLEKHA3, EDEM3, CNN3, NAV2, KIF13A, TRIB2, ADAMTS19, ZNF608

Column: 12864_2016_3157_MOESM10_ESM.xlsx-TF-miRNA-target-Unnamed_11
Genes (22): TRIB2, ANKRD44, TCF7L2, SDHB, DNAJA2, GNAQ, TBPL1, MYH9, SALL1, AGRN, LDHB, HS2ST1, TARDBP, RHOT1, EAPP, PLEKHA3, TLE4, CDC16, GNB1, GAD1, HIPK3, SIK1

Column: 12864_2016_3157_MOESM10_ESM.xlsx-TF-miRNA-target-gga-mir-1635
Genes (33): EIF4G2, GPAT4, ECE1, MAGI2, B4GALT2, SRPRA, TRADD, SMG7, KCNQ1, ANKS1A, SRRM3, EPHA8, LMO4, LIMK2, SYT8, FCHSD1, SLC25A10, PRICKLE2, PRELP, LRRC32, SLC12A5, CLCN7, MAP2K3, SH2B3, MRC2, NRBP1, TRAF2, ASPNAT, ARHGEF12, SLC6A15, HPCAL1, SPDEF, RPS6KA5

Column: 12864_2016_3157_MOESM10_ESM.xlsx-TF-miRNA-target-Unnamed_13
Genes (8): EIF4G2, MAP2K3, RPS6KA5, B4GALT2, ECE1, NRBP1, CLCN7, LMO4

Column: 12864_2016_3157_MOESM10_ESM.xlsx-cyto-map-target_interaction; 12864_2016_3157_MOESM11_ESM.xlsx-Sheet1-target_interaction
Genes (41): TBPL1, RPS6KA5, ANKRD44, NRBP1, GAD1, MGAT4A, TCF7L2, SALL1, STK40, ECE1, LMO4, BTF3L4, HIPK3, SNX16, GNB1, PRTG, SDHB, LDHB, HS2ST1, PIGA, PLEKHA3, SIK1, DNAJA2, TRIB2, B4GALT2, EAPP, CLCN7, PBX3, EIF4G2, MAP4K4, TARDBP, BZW1, MXD1, GNAQ, AGRN, MYH9, TLE4, BTBD9, RHOT1, CDC16, MAP2K3

Column: 12864_2016_3157_MOESM3_ESM.xlsx-Different_expressed_mRNA-Name
Genes (441): NCAPG, TRAPPC3L, FAM167A, GCM2, VDAC2, CA12, PIGF, PIK3R5, GRIP2, PPP6R2, RAP2A, VEPH1, CRHBP, SCAF8, NUP37, PRAM1, INF2, LTBP2, PLEKHO2, KCNJ2, HEY1, NF1, DNAL1, POU2F1, PLCXD1, KCTD20, ARPC3, MRPL30, KLHL30, HMGXB3, OTOG, CMIP, HOXB13, PIK3CB, NFKBIA, CEP112, RGN, PTK2B, XAF1, CCL4, EGFLAM, IGFBP5, SENP1, IFNGR1, WFIKKN2, TBC1D7, KLHL15, MEI1, RGS4, MEP1B, LRRFIP1, PGBD5, ZMIZ1, SREK1, RMDN1, PDHX, THEMIS, RALB, ALDH8A1, PLEKHG1, MOGAT2, IL15, MED7, SLC17A5, TSNARE1, XCR1, MDH2, AMACR, PEX3, PEX7, ADGRL3, MYL3, ABCD3, IKZF5, FBXW7, ISLR2, FLI1, MITD1, SMARCD1, IDO2, PPFIBP2, RPS16, C1QL4, RHOBTB1, TOMM7, ZNF593, TBC1D22A, TSPOAP1, TMEM60, MTHFSD, MYO18B, FERMT2, MORF4L1, NEMF, CDC50A, TNFAIP8, CYP39A1, DNMT1, MELK, IL1RAP, ABITRAM, ASB14, UBN1, PDP1, NUFIP2, FOXF1, HDGF, ERC2, HNF4G, EXOC3, ABHD13, RALGAPA2, SYNGR2, RPF1, KCNAB2, PCBP3, ZC3H12B, NUDT21, ITPR3, P2RY14, HOMER2, MRPS28, FASTKD4, MIEF2, DCXR, PPP1R13B, THSD7A, CHMP4B, GPC5, RNF20, EFHB, RPL21, KCNB2, PHB2, MVK, SETDB2, HOXD10, CYB5A, SLC75A1, CITED4, CAPN8, LINGO2, MAP3K15, NDUFB10, HIVEP1, RAD9B, DRD2, ATP6V0C, MMP16, POLR3B, INTS8, CDKL5, MRPL13, GLOD5, GPR137B, GABRA2, FAM193B, LIMA1, HRH4, DNALI1, UBE3D, ZNRF1, MSC, NPC2, NRIP3, ABCC10, LCP2, TRAK1, INHBB, NCEH1, TSNAX, NSUN6, ASB4, TMEM59, CD274, RXFP3, PTCHD3, ADGRG7, DDX59, FRY, FXR1, VAMP3, TAF1, SYNGR3, XIRP1, DYM, CYB5R3, RIC8A, CNGA1, NAT9, IL1R2, AP3M2, MRPL22, TFG, PPIP5K1, RHBDD1, UCHL3, YTHDF3, TPX2, DENND2A, CTNNA3, SGCB, RPS6KA6, SGPP2, DDX50, NPHP4, SOCS3, RET, ABHD5, LRRC58, SNX2, CHST4, FANCF, ARL15, PDE8B, PCLO, KRT3, RAB3IP, WNT3, SERPINA4, CHST1, CLDN15, ATP8A1, KLF13, CEBPZ, MADCAM1, EIF2AK4, KLHL29, GRIK3, ADAMTS6, HMGB2, SRPX, CLIP4, CREBBP, QTMAN, SMC5, RP2, KLHL7, EFHD2, LAMB4, RAB29, TFDP2, ASB10, FNDC5, ATP6V1G3, SPART, BRCC3, LRRC4C, PLEKHG4, SUMO3, GLMN, SERPINB10, DCUN1D4, TGFB2, GRAP2, PPHLN1, SLC7A2, ABCG5, CACNA2D2, CWC15, EXOC6, APTX, OTC, MAPK8, GUCA2A, MAMDC2, UBE2W, SASH1, LMO7, SLC4A1AP, UBXN2A, SPSB4, NEK1, COX4I1, LRRC40, ADAMTSL3, LPCAT1, SFRP1, ZBTB44, MFSD6, MNT, SSR1, CYB5B, WEE1, EXOC3L1, NCAM2, NTRK1, SPRED2, SCUBE1, AMBRA1, AMER2, AURKAIP1, TRAF5, ODAD2, SOX6, BRWD1, TTC3, CCND3, SWAP70, PIBF1, PELI2, PACRGL, GATA6, ANGPTL4, KCNJ5, CLTRN, VSTM2A, FAM53A, UBAC1, HOXD3, MRPS27, TSLIG1, ADRA2C, PRPF18, MED22, TRPV3, TBXAS1, CCND1, INTS6L, ELP4, SQOR, MMD, DHODH, KGD4, CACNA1B, RPL14, SHISAL2A, IL31RA, LPAR1, RSRC2, RPUSD1, ZMAT4, PLD4, KLF10, KIF2C, MLEC, KYNU, NUP42, MORN3, VLDLR, PRKAA1, SNRPC, WNT2, NFXL1, THY1, CRY1, SIN3B, PPA2, SDF2L1, GABBR2, ADAMTS2, THAP7, ABLIM2, KDM4B, APCDD1, SOD1, ABCB6, SETBP1, H3-3B, PEX11G, RAB3C, TNFAIP3, LTC4S, PSMC5, ATN1, GJB3, VSIG1, CMPK1, RPL9, NAP1L1, CALM1, LIPA, ARSA, CALHM2, RGS13, ELK4, JADE2, CIBAR1, IRF1, ASTN2, CFAP52, CRYBG3, SRF, MAFF, RAPGEF4, MORC3, ARSH, UBR7, RABGGTB, ATF4, PRR16, ACR, B2M, PDLIM5, SRFBP1, BTC, OSMR, PPM1K, RUFY2, PHF2, HPSE2, UBE2R2, KIAA1614, GNB1L, SLC25A3, TPO, SF3A1, NDUFAF2, PPP1R26, PPA1, LACC1, KIF2A, HSPA9, PALD1, RAD54L2, CYP46A1, SPTAN1, DNAH14, WDR53, GJA1, SLC35B2, TTC7B, LDAF1, BLOC1S5, KIAA0319, EGFL6, GPR52, CDH3, CDC42BPA, NFAT5, TSC22D1, SH2D3C, CNTNAP4, SAXO1, ASAH1, PDGFB, IFT80, ZDHHC7, KCTD4, SGSM1, WBP2

Column: 12864_2016_3157_MOESM8_ESM.xlsx-Cis-target-mRNA_symbol
Genes (18): FOXJ2, XRCC4, GRK5, KCNE2, DLEC1, XXYLT1, METTL8, ZBTB40, VPS13B, TUB, MIB1, FNDC4, KLHL34, RPGR, LARP7, ASIC2, ZNF462, PLCD1

Column: 12864_2016_3157_MOESM8_ESM.xlsx-Trans-target-mRNA_UTR3_symbol
Genes (155): POU2F1, CDH3, MITD1, MMP16, CDKL5, RPL21, ADAMTS6, SUMO3, DRD2, WDR53, ITPR3, TSC22D1, PLEKHG1, ABCB6, NRIP3, DYM, KCNJ2, CMPK1, RPUSD1, SYNGR3, HOXB13, CFAP52, SDF2L1, CACNA1B, ABCD3, MOGAT2, RGS4, SERPINA4, ASB4, RALB, CCL4, CITED4, LTC4S, KDM4B, SLC17A5, PPA1, CHST1, UBN1, PDGFB, PRKAA1, DHODH, KIF2A, CDC50A, ADAMTS2, KLHL30, DCUN1D4, TSLIG1, PDLIM5, EGFLAM, MORC3, MIEF2, ELK4, ZNF593, GABBR2, CYB5B, SETBP1, INF2, SYNGR2, XIRP1, DNAH14, UBXN2A, MMD, MDH2, SERPINB10, CCND3, TBC1D22A, CLDN15, CACNA2D2, PEX11G, ABHD5, MRPS27, LRRC58, EGFL6, VAMP3, KRT3, LPAR1, NTRK1, NPC2, ACR, QTMAN, CYP46A1, SPRED2, HMGB2, CLTRN, ASAH1, CAPN8, CDC42BPA, AMBRA1, UBE2R2, NDUFAF2, MNT, ANGPTL4, GLOD5, WBP2, TBC1D7, SF3A1, ARPC3, PRPF18, LCP2, RPS16, EXOC3, NEK1, IKZF5, KLHL29, ABCG5, UBR7, HNF4G, SSR1, RIC8A, CYB5A, RP2, DNAL1, TFDP2, DNMT1, SFRP1, TTC7B, CMIP, SLC4A1AP, THY1, TRAF5, PIK3CB, RHBDD1, CTNNA3, LIPA, MSC, ARSA, NPHP4, MED7, PDP1, CALM1, UBAC1, EFHD2, MORF4L1, GUCA2A, BLOC1S5, APCDD1, MAFF, RAB3IP, HDGF, AMER2, SRF, NAT9, PPP6R2, INTS6L, BTC, GATA6, ASTN2, SGPP2, FASTKD4, ABHD13, PHF2, WNT3, NUDT21, WFIKKN2, HEY1

Column: 12864_2016_3157_MOESM8_ESM.xlsx-CO-expression-ELP4
Genes (54): ZBTB44, PRKAA1, RPS6KA6, CFAP52, WEE1, TFDP2, ADGRG7, RHBDD1, RUFY2, ADAMTS6, MEI1, THSD7A, SERPINB10, LTBP2, LRRC58, ATN1, IFT80, ABCB6, ACR, FOXF1, TRAPPC3L, RAB3C, AURKAIP1, HEY1, QTMAN, PDHX, IL31RA, SGSM1, KGD4, FXR1, RABGGTB, ARL15, SGPP2, KLHL7, SENP1, FRY, HOXD10, PEX3, ELP4, LACC1, GLMN, KIAA0319, PPHLN1, MAMDC2, SPSB4, UBAC1, NEK1, IFNGR1, MTHFSD, KCTD4, LPAR1, NFAT5, RHOBTB1, EIF2AK4

Column: 12864_2016_Article_3157.nxml--Gene
Caption: primers for mRNAs, miRNAs and lncRNAs were separate listed in Tables 1, 2 and **3**  QRT-PCR primers used in verification of avian lncRNAs resultsGAPDHβ-ACTINAPLFC12ORF43FBXO2LANCL3MYOZ1TMEM130UBE2QL1
Genes (7): APLF, TMEM130, GAPDH, UBE2QL1, FBXO2, LANCL3, MYOZ1
